Paper: PMC10912681
Gene lists read by software from the paper's tables and supplementary files (Rummagene). Names were converted to human gene symbols, whatever the organism studied; row order is not kept.

Column: 42003_2024_5934_MOESM2_ESM.pdf-0-Gene_name
Genes (11): RAMP1, BAX, ATP1A1, ATP1A3, MMP9, LAMA3, TNF, CXCL1, GAPDH, EFS, RAMP2
